Paper: PMC5025555 (part 8 of 25)
Source: Rummagene, which extracts columns of genes from supplementary tables. Genes are given as human symbols even where the study used another organism, and not in the table's order.

Column: 12864_2016_3077_MOESM2_ESM.xlsx-Sheet_S5-Unnamed_45
Genes (667): ABRA, ABT1, ACOD1, ADAM8, ADD1, ADNP, ADNP2, AEBP1, AFF1, AFF4, AHRR, AKNA, ALK, ALX1, ANKRD42, ANXA3, APBB2, ARHGEF2, ARID3A, ARID3B, ARID5A, ARID5B, ARNT2, ARRB1, ARX, ASCL1, ATF1, ATF3, ATF4, ATF7IP, BACH1, BACH2, BARHL1, BARHL2, BATF3, BAZ2A, BCL10, BCL3, BCL6, BCLAF1, BCOR, BEX1, BHLHE40, BHLHE41, BIRC2, BMAL1, BMAL2, BMP7, BMPR1A, BNC1, BNC2, BPTF, BRF2, BTAF1, BTG2, CAMK1D, CAMTA2, CASZ1, CAVIN1, CBX5, CC2D1B, CCDC59, CCND1, CCND2, CCND3, CCNH, CD40, CDCA4, CDK1, CDK5, CDKN2A, CDYL, CEBPB, CEBPD, CEBPG, CERS2, CERS5, CFLAR, CHD4, CITED2, CITED4, CLU, CMIP, CNOT7, CREB3, CREB3L1, CREB3L2, CREB3L4, CREB5, CREBBP, CREBRF, CREM, CRY1, CRY2, CSRNP1, CTCF, CTDP1, CTNNB1, CTNND1, CUX1, DAB2IP, DAP, DBP, DBX1, DDX3X, DHX9, DIDO1, DLX1, DLX2, DLX3, DMRT1, DMRTA2, DMTF1, DOT1L, DYRK2, E2F3, E2F5, EEF1A1, EGLN1, EGR1, EGR3, EGR4, EHF, ELF1, ELF2, ELF4, ELK3, ELK4, ELOB, EMX1, EMX2, EN1, ENO1, ENPP2, EOMES, EP300, EPAS1, EPHA5, ERCC4, ESR1, ESR2, ESRRA, ESRRB, ETHE1, ETS1, ETS2, ETV1, ETV3, ETV3L, ETV5, ETV6, FBXW7, FHL2, FLNA, FOS, FOSB, FOSL2, FOXB1, FOXC1, FOXC2, FOXD1, FOXE1, FOXF1, FOXG1, FOXK1, FOXK2, FOXL1, FOXN2, FOXN3, FOXO1, FOXO3, FOXP1, FOXP4, FOXS1, FZD1, FZD2, FZD4, GABPB1, GAS6, GAS7, GATA2, GATA3, GATA6, GATAD2A, GBX1, GBX2, GCFC2, GLI1, GLI3, GLI4, GLIS3, GPBP1, GREM1, GRHL2, GSC, GTF2A1, GTF2F2, GTF2H1, GTF2I, GTF2IRD1, GTF3A, GTF3C1, HAND2, HCFC1, HDAC2, HDAC5, HDAC7, HDAC9, HES1, HES4, HEY1, HIC1, HIF1A, HIF3A, HIPK2, HIVEP1, HIVEP2, HIVEP3, HLF, HMGA2, HMGB1, HMGB2, HMOX1, HNF4G, HNRNPD, HNRNPK, HOPX, HOXA2, HOXB1, HOXB2, HOXB4, HRAS, HTT, ICAM1, ID1, ID2, ID3, IKBKB, IL1B, IL33, IL6, IRAK1, IRAK2, IRF1, IRF7, IRX1, IRX3, IRX5, IVNS1ABP, JUN, JUNB, JUND, JUP, KAT5, KAT6A, KCTD1, KCTD15, KDM3A, KDM5B, KIF7, KLF10, KLF11, KLF12, KLF13, KLF14, KLF15, KLF16, KLF2, KLF3, KLF4, KLF5, KLF6, KLF7, KLF9, KRAS, LCOR, LDB1, LEF1, LHX1, LHX2, LMO4, LMX1A, LMX1B, LZTR1, LZTS1, MACROH2A1, MAF, MAFB, MAFF, MAFG, MAFK, MALT1, MAPK1, MAPK10, MAPK11, MAPK3, MAPK7, MAPK8, MAZ, MDFI, MDFIC, MDM2, MECOM, MED13, MED24, MEF2C, MEF2D, MEIS1, MEIS2, MEOX2, MET, MGA, MID1, MITF, MKKS, MKX, MLLT10, MLX, MMP14, MNT, MORF4L2, MRPL36, MRTFA, MSX2, MTDH, MTF2, MXI1, MYB, MYC, MYCN, MYNN, MYOCD, NAB1, NACC2, NCOA6, NCOR1, NDP, NEUROD1, NFAT5, NFATC2, NFATC3, NFATC4, NFE2L1, NFE2L3, NFIA, NFIB, NFIC, NFIL3, NFIX, NFKB1, NFKB2, NFKBIA, NFKBID, NFKBIE, NFKBIZ, NFX1, NGF, NKX2-6, NKX6-2, NLK, NOCT, NOD1, NOTCH1, NPAS1, NPAS2, NPM1, NR1D1, NR1H2, NR2C1, NR2E1, NR2F1, NR2F2, NR2F6, NR3C1, NR4A2, NR4A3, NR5A1, NR5A2, NR6A1, NTHL1, OCA2, OPTN, ORAI1, ORC6, OSR1, OTX1, PARD6A, PATZ1, PAX6, PAX8, PBX1, PBX2, PBX3, PCBD1, PCGF2, PDGFC, PDLIM1, PELI1, PER1, PER2, PHB1, PHC2, PHF20, PHTF1, PIAS4, PIM1, PITX1, PITX2, PKNOX1, PKNOX2, PLK3, PLPP3, POLR1G, POU3F1, POU3F2, POU3F3, POU5F1B, POU5F2, POU6F1, PPARA, PPARGC1A, PPARGC1B, PPP1R13L, PRCC, PRDM1, PRDM16, PRDM2, PRKCA, PRKCE, PRKCH, PRKCZ, PRKD1, PRKD2, PRMT2, PRNP, PROX1, PRRX1, PSMA7, PTCH1, PTGIS, PTHLH, PTTG1, PURA, RAB23, RAF1, RARA, RARG, RBPJ, RCAN1, RCOR1, RCOR2, REL, RELB, RELT, RERE, RFX3, RFX8, RGCC, RIPK1, RIPK2, RIPK4, RNF19A, RREB1, RUNX2, RUNX3, RXRA, SALL1, SALL3, SATB2, SCMH1, SDCBP, SEBOX, SF1, SGK1, SHH, SHOX2, SIAH1, SIK1, SIM1, SIN3A, SIRT1, SIVA1, SIX1, SIX5, SKI, SKOR1, SMAD1, SMAD2, SMAD3, SMAD6, SMAD7, SMARCB1, SNAI1, SNAI2, SNAPC2, SOST, SOX1, SOX11, SOX12, SOX2, SOX21, SOX4, SOX5, SOX6, SOX8, SOX9, SP1, SP100, SP2, SP3, SP4, SP7, SP8, SPEN, SPHK1, SPOPL, SRCAP, SREBF1, SREBF2, SRF, STAT3, STAT4, STAT5A, STK4, SUB1, SUPT3H, SUPT4H1, TAB2, TAB3, TACC1, TADA2B, TAF1C, TAF4, TAF4B, TAF6L, TBK1, TBL1X, TBPL1, TBX2, TBX3, TCEA2, TCF20, TCF25, TCF3, TCF4, TCF7, TCF7L2, TCFL5, TEAD1, TEAD2, TEAD3, TEAD4, TEF, TFAM, TFAP2C, TFAP4, TFB1M, TFCP2, TGFB1, TGFBR3, TGIF1, TGIF2, THBS1, TICAM1, TLE1, TLE4, TLR4, TLR9, TNFAIP3, TNFSF18, TNFSF4, TP63, TRADD, TRAF1, TRAF2, TRAF3, TRAF6, TRERF1, TRIB1, TRIB2, TRIM25, TRIM26, TRIM32, TRIM38, TRIM62, TRIM8, TRPS1, TRRAP, TSC22D1, TSC22D2, TSC22D3, TSC22D4, TSHZ1, TUT4, TWIST1, TWIST2, TXK, TXN, UBC, UBE2V1, URI1, USF2, VAX1, VDR, VEZF1, WNT16, WNT5A, WWTR1, XBP1, XCL1, XRCC6, YAF2, YAP1, YBX1, YEATS4, YWHAZ, YY1, ZBTB16, ZBTB17, ZBTB20, ZBTB35, ZBTB38, ZC3H12A, ZEB1, ZEB2, ZFHX3, ZFHX4, ZFP36L1, ZFP36L2, ZFP42, ZFPM1, ZFPM2, ZHX2, ZIC1, ZIC2, ZKSCAN5, ZMYND8, ZNF205, ZNF217, ZNF224, ZNF225, ZNF274, ZNF292, ZNF384, ZNF396, ZNF398, ZNF423, ZNF436, ZNF438, ZNF461, ZNF496, ZNF518B, ZNF521, ZNF622, ZNF623, ZNF628, ZNF630, ZNF668, ZNF696, ZNF699, ZNF7, ZNF75D, ZNF782, ZNF83, ZNF93, ZSCAN2, ZSCAN20

Column: 12864_2016_3077_MOESM2_ESM.xlsx-Sheet_S5-Unnamed_46
Genes (603): AATF, ABRA, ABT1, ACOD1, AEBP1, AFF1, AHR, AKNA, ALX1, ALX4, ANKRD1, ANXA3, APBB2, ARHGAP35, ARID3A, ARID3B, ARID5A, ARID5B, ARNT2, ASPSCR1, ATF1, ATF3, ATF6, ATF7IP, ATG7, ATOH1, ATOH8, BACH1, BACH2, BATF3, BAZ2A, BBS10, BBX, BCL10, BCL3, BCL6, BCLAF1, BCOR, BHLHE22, BHLHE40, BHLHE41, BIRC2, BMAL1, BMP7, BMPR1A, BNC1, BNC2, BTF3, CAMK1D, CAMK1G, CARD11, CARD8, CAT, CAVIN1, CCDC59, CCDC89, CCNA1, CCND1, CCND3, CCNH, CDCA4, CDCA7L, CDK1, CDK5, CDK7, CDK9, CDYL, CEBPB, CEBPD, CEBPE, CEP162, CERS2, CFLAR, CITED2, CLOCK, CLU, CNOT7, COMMD6, CREB1, CREB3L1, CREB3L2, CREB3L4, CREB5, CREBBP, CREBRF, CRTC3, CRY2, CSNK2B, CSRNP1, CTDP1, CTNNB1, CTNND1, CUX1, DAB2IP, DACH1, DAP, DBX1, DCSTAMP, DDX3X, DEDD, DLX1, DLX2, DMRT1, DMTF1, DR1, E2F7, EBF3, EDA2R, EEF1A1, EGR1, EGR2, EGR3, EHF, ELF1, ELK3, ELK4, EN1, ENO1, ENPP2, EOMES, EP300, EPAS1, EPHA5, ESR1, ESR2, ESRRA, ETS1, ETS2, ETV1, ETV2, ETV3, ETV3L, ETV6, EZH2, FBXW7, FHL2, FLNA, FOS, FOSB, FOSL1, FOSL2, FOXB1, FOXC1, FOXD1, FOXD2, FOXF1, FOXG1, FOXJ2, FOXK1, FOXK2, FOXL1, FOXN2, FOXO1, FOXO3, FOXP1, FOXP2, FOXP4, FUBP1, FZD1, FZD2, FZD4, FZD6, GABPB1, GABPB2, GAS6, GATA6, GATAD2A, GBX2, GFI1, GLI2, GLI3, GLIS2, GLIS3, GPBP1, GREM1, GRHL1, GRHL3, GSK3B, GTF2A1, GTF2B, GTF2H1, GTF2H5, GTF2I, GTF2IRD1, GTF3C3, GTF3C6, HAND2, HBP1, HDAC2, HDAC7, HDAC9, HES1, HEY1, HEY2, HHEX, HIC1, HIF1A, HIPK2, HIVEP1, HIVEP2, HIVEP3, HLF, HLX, HMG20A, HMGA2, HMGB1, HMGB2, HMOX1, HNF4G, HNRNPD, HNRNPK, HOXA11, HOXA2, HOXA5, HOXB1, HOXB2, HOXB4, HOXB8, HOXC4, HOXC9, HOXD4, HOXD8, HRAS, HSF2, ID1, ID2, ID3, IFI16, IL1B, IL6, IRAG1, IRF1, IRF2, IRX1, IRX3, IRX5, ISL1, ISL2, IVNS1ABP, JAK2, JUN, JUNB, JUND, JUP, KAT5, KAT6A, KAT6B, KCTD15, KDM5B, KIRREL1, KLF10, KLF12, KLF13, KLF14, KLF2, KLF3, KLF4, KLF5, KLF6, KLF7, KLF9, KRAS, LCOR, LDB1, LDB2, LEF1, LHX9, LIF, LMO2, LMO3, LMO4, LRP8, LZTR1, LZTS1, MAF, MAFB, MAFF, MAFG, MAFK, MALT1, MAMSTR, MAP3K13, MAP3K7, MAPK10, MAX, MAZ, MBTPS1, MDFIC, MECOM, MEF2C, MEF2D, MEIS1, MEIS2, MET, MGA, MID1, MKKS, MLLT10, MLX, MMP14, MNAT1, MNT, MORF4L2, MRTFA, MRTFB, MSC, MSL3, MSRB2, MTA2, MTDH, MXI1, MYC, MYF6, MYNN, MZF1, NAB1, NAB2, NEUROD1, NEUROG2, NFAT5, NFATC2, NFATC4, NFE2L1, NFE2L3, NFIA, NFIB, NFIC, NFIL3, NFIX, NFKB1, NFKBIA, NFKBIZ, NFYA, NGF, NKX2-6, NKX6-1, NOCT, NOTCH2, NPAS2, NPM1, NR2F1, NR2F2, NR3C1, NR3C2, NR4A2, NR4A3, NR5A2, NR6A1, NTRK1, ORAI1, ORC6, OSR1, OTP, OTULIN, OTX1, PATZ1, PAX8, PAX9, PBX1, PBX3, PCGF2, PDGFC, PDLIM1, PELI1, PER1, PER2, PFDN1, PHC2, PHF1, PHF20, PHTF2, PIAS1, PIM1, PITX1, PITX2, PKD2, PKNOX1, PKNOX2, PLA2G1B, PLPP3, PLSCR1, POLR2A, POU3F2, POU3F3, POU4F1, POU5F2, PPARA, PPARD, PPARGC1B, PPP1R13L, PRCC, PRDM1, PRDM14, PRKCA, PRKCH, PRKD1, PRKD2, PRMT2, PRNP, PRRX1, PSMA6, PTCH1, PTHLH, PTTG1IP, PURA, RAB23, RAD23B, RAF1, RARA, RBBP8, RBFOX2, RBPJ, RCOR2, REL, RELA, RERE, RFX3, RFX8, RGCC, RIOX2, RIPK1, RIPK2, RIPK4, RLIM, RNF10, RNF4, RORA, RREB1, RUNX1T1, RUNX2, SALL1, SATB2, SCAND1, SCML1, SDCBP, SF1, SHOX2, SIAH1, SIK1, SIM1, SIM2, SIN3A, SIRT1, SIX1, SIX2, SIX5, SKI, SKOR1, SMAD3, SMAD4, SMAD6, SMAD7, SNAI1, SNAI2, SNAPC1, SNAPC2, SOHLH2, SORT1, SOX11, SOX12, SOX17, SOX2, SOX21, SOX4, SOX5, SOX6, SOX9, SP1, SP3, SP4, SPEN, SPOPL, SRCAP, SREBF2, SRF, STAT1, STAT4, STING1, STRN3, SUB1, SUPT3H, TAB2, TACC3, TAF4, TAF6L, TAX1BP1, TBK1, TBL1X, TBPL2, TBX15, TBX18, TBX2, TBX20, TBX3, TCF12, TCF21, TCF4, TCF7L2, TEAD1, TEAD2, TFAP4, TGFB1, TGFBR3, TGIF1, THBS1, THRB, TICAM1, TLE1, TLE4, TLR4, TNFAIP3, TNFRSF10A, TNFRSF11A, TNFSF18, TNFSF4, TRAF1, TRAF3, TRAF6, TRERF1, TRIB1, TRIB2, TRIM37, TRIM52, TRIM62, TRIM8, TRPS1, TSC22D1, TSC22D2, TSC22D3, TSHZ1, TSHZ3, TUT4, TWIST1, TWIST2, TXN, UBC, UBR5, UFL1, VEGFA, VEZF1, WNT16, WNT5A, WWTR1, XPO1, YAP1, YBX1, YEATS4, YWHAZ, ZBTB1, ZBTB16, ZBTB17, ZBTB20, ZBTB35, ZBTB38, ZEB2, ZFHX3, ZFHX4, ZFP36L1, ZFP36L2, ZFP37, ZFP42, ZFPM1, ZFPM2, ZHX2, ZHX3, ZIC1, ZIC2, ZIC3, ZMYM2, ZMYND8, ZNF148, ZNF155, ZNF18, ZNF217, ZNF235, ZNF239, ZNF24, ZNF267, ZNF274, ZNF280D, ZNF281, ZNF311, ZNF345, ZNF398, ZNF423, ZNF436, ZNF438, ZNF496, ZNF521, ZNF622, ZNF623, ZNF628, ZNF665, ZNF668, ZNF717, ZNF75D, ZNF782, ZNF789, ZNF83, ZSCAN12, ZSCAN2, ZSCAN20, ZSCAN30

Column: 12864_2016_3077_MOESM2_ESM.xlsx-Sheet_S5-Unnamed_47
Genes (484): ABRA, ABT1, ADNP2, AFF4, AHR, AIM2, ALX1, ANKRD42, APBB2, APEX1, ARHGAP35, ARHGEF2, ARID3A, ARID5A, ARID5B, ATF1, ATF4, ATF7IP, ATG7, BACH1, BACH2, BARHL1, BCL10, BCL3, BCL6, BCLAF1, BCOR, BEX1, BHLHE40, BHLHE41, BIRC2, BMAL1, BMPR1A, BNC1, BTAF1, CCND2, CCND3, CD36, CDCA4, CDK5, CDKN2A, CEBPB, CEBPD, CERS2, CFLAR, CHD4, CITED2, CLOCK, CMIP, CMKLR1, CNOT7, CREB3L1, CREB3L2, CREB5, CREBBP, CREBRF, CREM, CRTC1, CRY1, CSRNP1, CSRNP3, CTCF, CTDP1, CTNND1, CUX1, DAP, DBP, DBX1, DDR2, DDX3X, DHX9, DLX2, DMRT1, DMRTA1, DMRTB1, DOT1L, DYRK2, E2F1, E2F7, EBF1, EEF1A1, EGLN1, EGR1, EGR2, EGR3, ELF2, ELF3, ELK3, ELK4, EN1, ENC1, ENO1, ENPP2, EOMES, EP300, EPAS1, EPHA5, ERCC4, ESRRA, ETS1, ETS2, ETV2, ETV3, ETV6, EYA3, FBXW7, FOS, FOSB, FOSL1, FOSL2, FOXA2, FOXC1, FOXD1, FOXD3, FOXF1, FOXK2, FOXL1, FOXO3, FOXP1, FOXP2, FOXS1, FZD2, FZD4, GAS6, GATA2, GATA6, GLI1, GLI2, GLI3, GLI4, GLIS3, GPBP1, GREM1, GRHL3, GSK3B, GTF2A1, GTF2H1, GTF2IRD1, GTF3C1, HBP1, HCFC1, HDAC2, HDAC7, HDAC9, HES1, HES4, HEY1, HEYL, HHEX, HIC1, HIF1A, HIVEP1, HIVEP2, HIVEP3, HMG20A, HMGA2, HMGB1, HMOX1, HNRNPK, HOXA4, HOXB1, HOXB2, HOXB4, ID1, ID2, IKBKB, IL1B, IL6, IRAG1, IRF1, IRX3, ISL2, IVNS1ABP, IWS1, JUN, JUNB, JUND, JUP, KAT2B, KAT5, KAT6B, KCTD1, KDM3A, KLF10, KLF12, KLF13, KLF16, KLF2, KLF4, KLF6, KLF7, KLF9, KRAS, LBX2, LCOR, LIF, LMO4, LRP8, LZTR1, LZTS1, MACROH2A1, MAF, MAFB, MAFF, MAFG, MAFK, MALT1, MAPK1, MAPK10, MAPK8, MAX, MAZ, MDFI, MECP2, MEF2A, MEF2C, MEF2D, MEIS1, MEIS2, MET, MGA, MID1, MKKS, MKX, MMP14, MNT, MORF4L1, MORF4L2, MRPL36, MSC, MSRB2, MSX1, MYB, MYNN, MYOCD, NAB1, NAB2, NANOGP8, NCOR1, NFAT5, NFATC1, NFATC2, NFATC4, NFE2L1, NFE2L3, NFIB, NFIL3, NFIX, NFKB1, NFKB2, NFKBIA, NFKBID, NFKBIZ, NFX1, NGF, NKX2-6, NOCT, NOTCH2, NPAS1, NPAS2, NPM1, NR1D1, NR2C1, NR2F1, NR2F2, NR3C1, NR4A2, NR4A3, NR6A1, NTRK1, ORAI1, ORC6, OSR1, PARD6A, PATZ1, PAX6, PBX3, PCGF2, PELI1, PER1, PER2, PHC2, PHF20, PITX2, PITX3, PKNOX1, PKNOX2, PLAG1, PLPP3, PMF1, POLR2A, POU1F1, POU5F1B, PPARA, PPARGC1B, PPP1R13L, PRDM1, PRDM14, PRKAA1, PRKCA, PRKCH, PRKD2, PRMT2, PRNP, PRRX1, PSMA7, PTCH1, PTEN, PTHLH, PURA, PURB, RARA, RBFOX2, RBPJ, RCOR1, REL, RELB, RERE, RFX8, RGCC, RIPK1, RIPK2, RIPK4, RNF31, RORA, RREB1, RUNX2, RUNX3, RXRA, SALL1, SALL4, SATB2, SDCBP, SF1, SGK1, SIAH1, SIK1, SIM1, SIN3A, SIRT1, SIX1, SIX2, SIX5, SKOR1, SMAD4, SMAD6, SMAD7, SNAI1, SNAI2, SNAPC1, SND1, SOX11, SOX12, SOX9, SP100, SP3, SPEN, SRCAP, SREBF1, SREBF2, SRF, STAT1, STAT3, STAT4, STAT6, STK4, SUB1, SUPT3H, SUPT6H, TAB2, TACC1, TACC3, TAF4, TAF6L, TBK1, TBR1, TBX18, TBX2, TCF25, TCF4, TCF7L2, TEAD1, TEAD2, TEAD4, TEF, TFAM, TFAP2A, TFAP4, TFB1M, TFEB, TGFB1, TGIF1, TGIF2, THBS1, THRB, TICAM1, TLE1, TLE4, TLR4, TLR9, TNFAIP3, TNFRSF10A, TNFSF18, TNFSF4, TRAF1, TRAF2, TRAF3, TRAF6, TRERF1, TRIB1, TRIB2, TRIM25, TRIM32, TRIM38, TRIM62, TRIM8, TRPS1, TSC22D1, TSC22D2, TSC22D3, TTC8, TULP4, TUT4, TWIST1, TWIST2, TXN, UBC, UBE2V1, UBTF, VEGFA, WNT10B, WNT16, WNT5A, WWTR1, XPO1, YAP1, YBX1, YEATS4, YWHAZ, YY1, ZBTB16, ZBTB17, ZBTB20, ZBTB35, ZBTB38, ZC3H12A, ZEB1, ZEB2, ZFHX3, ZFHX4, ZFP36L1, ZFP36L2, ZFPM1, ZHX2, ZIC1, ZIC2, ZKSCAN5, ZMYND8, ZNF217, ZNF219, ZNF225, ZNF235, ZNF24, ZNF274, ZNF280D, ZNF281, ZNF292, ZNF311, ZNF367, ZNF384, ZNF423, ZNF436, ZNF438, ZNF496, ZNF518B, ZNF521, ZNF622, ZNF628, ZNF668, ZNF75D, ZNF782, ZNF789, ZNF92, ZSCAN22

Column: 12864_2016_3077_MOESM2_ESM.xlsx-Sheet_S5-Unnamed_48
Genes (444): ABT1, AEBP1, AFF4, AHR, AHRR, AKNA, ALX1, APBB2, APEX1, AR, ARHGEF2, ARID3A, ARID5B, ATF3, ATF4, ATF7IP, ATOH8, BACH1, BACH2, BARHL1, BATF3, BAZ2A, BBX, BCL10, BCL3, BCL6, BCOR, BHLHE40, BHLHE41, BIRC2, BMAL1, BMP7, BMPR1A, BNC2, BRD7, BRF2, BTG2, CAMK1, CASZ1, CBX5, CCND1, CCND2, CCND3, CD34, CDCA4, CDK2, CDKN2A, CDYL, CEBPB, CEBPD, CEBPG, CEP162, CERS2, CFLAR, CHD4, CITED2, CITED4, CMKLR1, CNOT7, CREB3L1, CREB3L2, CREB3L4, CREB5, CREM, CSF3, CSNK2B, CSRNP1, CTCF, DAB2IP, DBX1, DCSTAMP, DDX3X, DEAF1, DGKQ, DLX1, DLX2, DMBX1, DMRTB1, EEF1A1, EGR1, EGR3, ELF2, ELK3, EMX1, EMX2, ENO1, EOMES, EPAS1, ESR2, ESRRB, ETHE1, ETS1, ETS2, ETV1, ETV6, FLNA, FOS, FOSB, FOSL1, FOSL2, FOXA1, FOXC1, FOXD1, FOXD3, FOXF2, FOXK2, FOXL1, FOXN2, FOXO3, FOXP1, FOXP2, FOXP4, FZD1, FZD2, GAS7, GATA2, GATA5, GBX2, GLI1, GLI2, GLI3, GLI4, GLIS2, GLIS3, GPBP1, GREM1, GRHL3, GSX1, GTF2IRD1, HAND2, HCFC1, HDAC4, HDAC9, HES1, HES4, HES5, HES6, HEY1, HEY2, HIC1, HIF1A, HIF3A, HIVEP1, HIVEP2, HIVEP3, HMG20A, HMGA2, HMGB1, HRAS, HSF1, ID1, ID2, ID3, IKBKB, IL1B, IL6, IRAG1, IRF1, IRF9, IRX4, IRX5, ISL2, IVNS1ABP, IWS1, JDP2, JUN, JUNB, JUND, JUP, KAT5, KAT7, KCTD15, KDM1A, KDM3A, KIRREL1, KLF10, KLF11, KLF12, KLF13, KLF14, KLF15, KLF16, KLF3, KLF4, KLF6, KLF7, KLF9, KRAS, LCOR, LDB1, LIF, LMX1B, LZTR1, LZTS1, MAF, MAFA, MAFB, MAFF, MAFG, MAFK, MAMSTR, MAP3K7, MAPK7, MAX, MAZ, MDFI, MECOM, MEF2C, MEF2D, MEIS2, MEOX2, MGA, MID1, MKKS, MMP14, MNT, MRPL36, MSX1, MSX2, MTDH, MXI1, MYC, MYNN, NAA15, NAB1, NAB2, NFATC2, NFATC3, NFATC4, NFE2L1, NFIA, NFIB, NFIC, NFIL3, NFIX, NFKB1, NFKB2, NFKBIA, NFYA, NKX6-1, NKX6-2, NKX6-3, NLRC5, NOCT, NOTCH1, NPAS1, NPAS2, NR1D1, NR2C1, NR2F1, NR2F2, NR2F6, NR3C1, NR4A2, NR4A3, NR6A1, ORAI1, OSR1, OTX1, PARD6A, PARP10, PATZ1, PAX6, PBX4, PCBD1, PCGF2, PDGFC, PDLIM1, PELI1, PER1, PHC2, PHF20, PIM1, PITX2, PKD1, PLPP3, POLR2B, POU3F2, POU5F2, PPARA, PPARGC1B, PRCC, PRDM14, PRDM2, PRKAA1, PRKCA, PRKCH, PRKCZ, PRKD2, PRRX1, PRRX2, PSMA6, PSMA7, PTCH1, PTTG1IP, RARA, RASSF1, RBFOX2, RBPJ, RCOR2, REL, RELB, RERE, RFX8, RIPK1, RIPK2, RNF4, RUNX3, RXRA, SATB2, SCARF1, SDCBP, SHOX2, SIK1, SIM1, SIM2, SIN3A, SIVA1, SIX1, SIX2, SIX5, SKOR1, SLC2A4RG, SMAD2, SMAD3, SMAD7, SMARCB1, SNAI2, SNAPC1, SNAPC2, SORT1, SOX1, SOX11, SOX12, SOX13, SOX21, SOX4, SOX9, SP3, SP4, SP7, SPEN, SPHK1, SRCAP, SREBF1, SREBF2, SRF, STAT1, STAT5A, STK4, SUB1, SUPT3H, TACC1, TACC3, TAF10, TAF12, TAF1B, TAF6L, TBPL2, TBX15, TBX18, TBX2, TBX3, TBX6, TCF20, TCF25, TCF4, TCF7L2, TCFL5, TEAD1, TEAD4, TEF, TFCP2L1, TFEB, TGFB1, TGIF1, THBS1, TLE1, TLE4, TLR4, TNFAIP3, TNFSF18, TNFSF4, TONSL, TRADD, TRAF6, TRIB1, TRIB2, TRIM13, TRIM25, TRIM62, TRIM8, TSC22D1, TSC22D2, TSHZ1, TUT4, TWIST1, TWIST2, UBC, UBR5, UBTF, USF2, VSX2, WNT3A, WNT5A, XBP1, XPO1, YAP1, YEATS4, YWHAZ, YY1, ZBTB1, ZBTB16, ZBTB17, ZBTB35, ZBTB38, ZBTB4, ZC3H12A, ZEB1, ZEB2, ZFAT, ZFHX3, ZFHX4, ZFP36L1, ZFP36L2, ZHX2, ZIC1, ZIC2, ZMYM2, ZMYND8, ZNF217, ZNF24, ZNF354C, ZNF384, ZNF423, ZNF436, ZNF438, ZNF467, ZNF606, ZNF665, ZNF668, ZNF696, ZNF789, ZSCAN20

Column: 12864_2016_3077_MOESM2_ESM.xlsx-Sheet_S5-Unnamed_49
Genes (509): ABRA, ABT1, ADAM8, ADNP, AEBP1, AFF1, AFF4, AHR, AKNA, ALX4, ARHGAP35, ARHGEF2, ARID3A, ARID5B, ASPSCR1, ATF1, ATF3, ATF4, ATF7IP, ATG7, BACH1, BACH2, BARHL2, BATF3, BAZ2A, BCL10, BCL3, BCL6, BCLAF1, BCOR, BHLHE40, BIRC2, BMPR1A, BNC2, BPTF, BRD3, BTAF1, BTG2, CAMK1D, CBFB, CCND1, CCND3, CD19, CDCA4, CDK5, CDK9, CDKN2A, CEBPB, CEBPD, CEP162, CERS2, CFLAR, CHD4, CITED2, CLU, CMKLR1, CNOT7, COMMD6, CREB1, CREB3, CREB3L1, CREB3L2, CREB5, CREBBP, CREBRF, CREM, CRY1, CRY2, CSRNP1, CTBP1, CTDP1, DAB2IP, DAP, DBP, DBX1, DDX3X, DLX2, DMRT1, DMRTA1, DYRK2, EEF1A1, EEF1AKMT3, EGLN1, EGR1, EGR3, ELF2, ELK3, ELK4, ENC1, ENO1, ENPP2, EP300, EPAS1, ERCC4, ETS1, ETS2, ETV1, ETV3, ETV3L, ETV4, ETV5, ETV6, EYA2, EYA3, FERD3L, FOS, FOSB, FOSL2, FOXC1, FOXC2, FOXD1, FOXD2, FOXD3, FOXF2, FOXJ2, FOXK1, FOXK2, FOXL1, FOXL2, FOXN3, FOXO3, FOXO4, FOXP1, FOXP2, FOXP4, FOXS1, FZD2, FZD4, GABPB1, GAS6, GAS7, GATAD2A, GLI1, GLI2, GLI3, GLI4, GLIS3, GPBP1, GREM1, GRHL1, GRHL3, GSK3B, GTF2A1, GTF2A1L, GTF2H1, GTF2H5, GTF2IRD1, GTF3C1, HCFC1, HDAC2, HDAC7, HDAC9, HES1, HES4, HEY1, HEY2, HEYL, HIC1, HIF3A, HIVEP1, HIVEP2, HMG20A, HMGA2, HMGB1, HMGB2, HMOX1, HNRNPD, HOXB1, HSF1, HTT, ID1, ID2, ID3, IFI16, IKBKB, IL1B, IL6, IRAG1, IRF1, IRF7, IRF9, ISL2, IVNS1ABP, IWS1, JUN, JUNB, JUND, KAT2B, KAT5, KAT6B, KAT8, KCTD1, KCTD15, KDM3A, KDM4A, KIRREL1, KLF10, KLF11, KLF12, KLF13, KLF14, KLF15, KLF16, KLF2, KLF4, KLF6, KLF7, KLF9, KRAS, LBX2, LCOR, LDB1, LMO2, LMO4, LRP6, LRP8, LZTR1, LZTS1, MAF, MAFB, MAFF, MAFG, MAFK, MAPK1, MAPK10, MAPK11, MAPK3, MAPK8, MAZ, MDFI, MECP2, MED13, MEF2A, MEF2C, MEF2D, MEIS2, MET, MGA, MID1, MLX, MLXIPL, MMP14, MNT, MORF4L2, MRPL36, MSX1, MSX2, MTDH, MTF2, MXI1, MYBL2, MYNN, MZF1, NAB1, NAB2, NCOA6, NFAT5, NFATC2, NFATC3, NFATC4, NFE2L1, NFE2L3, NFIA, NFIB, NFIC, NFIL3, NFIX, NFKB1, NFKB2, NFKBIA, NFKBID, NFKBIE, NFYA, NLK, NOCT, NOD1, NOD2, NOTCH1, NR1D1, NR2C1, NR2C2, NR2F1, NR2F2, NR3C1, NR4A2, NR4A3, NR6A1, NTHL1, OCA2, OPTN, ORAI1, ORC6, OSR1, PARP1, PAX6, PAX8, PDGFC, PELI1, PER1, PER2, PFDN1, PHC2, PHF20, PHF8, PHTF2, PIAS1, PIAS4, PIGM, PIM1, PKNOX1, PKNOX2, PLPP3, POGZ, POLR1G, POU3F1, POU5F2, PPARA, PPARGC1B, PPP1R13L, PRCC, PRDM1, PRDM14, PRDM2, PRDM5, PRKAA1, PRKCA, PRKCH, PRKD2, PRMT2, PRNP, PRRX1, PTCH1, PTGIS, PTHLH, PTTG1, PTTG1IP, RAB23, RARA, RASSF1, RB1CC1, RBFOX2, RBPJ, RCOR1, RCOR2, REL, RELB, RERE, REST, RFX8, RGCC, RIPK2, RNF10, RORA, RREB1, SALL1, SALL4, SATB2, SFRP4, SHOX2, SIK1, SIM2, SIN3A, SIRT1, SIRT2, SIX1, SIX2, SIX5, SKI, SKOR1, SMAD2, SMAD3, SMAD6, SMAD7, SMAD9, SMARCB1, SNAI2, SNAPC2, SND1, SOX11, SOX12, SOX4, SOX9, SP100, SP140, SP2, SP3, SP4, SP7, SPHK1, SRCAP, SREBF1, SREBF2, SRF, STAT1, STAT5A, STAT5B, STAT6, STK4, SUB1, SUPT3H, SUPT6H, TAB2, TACC1, TADA2B, TAF1C, TAF4, TAF6L, TBK1, TBPL2, TBX15, TBX18, TBX2, TBX3, TCF25, TCF3, TCF4, TCF7L2, TEAD1, TEAD2, TEAD4, TEF, TFAP2C, TFAP4, TFEC, TGFB1, TGFBR3, TGIF1, TGIF2, THBS1, THRB, TICAM1, TLE4, TNFAIP3, TNFSF18, TNFSF4, TONSL, TRAF2, TRAF3, TRERF1, TRIB1, TRIB2, TRIM25, TRIM26, TRIM32, TRIM62, TRIM8, TRPS1, TSC22D1, TSC22D2, TSC22D3, TSHZ1, TUT4, TWIST1, UBB, UBC, UBE2V1, UBP1, UBR5, UBTF, UFL1, USF2, VDR, WNT5A, YAF2, YAP1, YEATS4, YWHAZ, YY1, ZBTB16, ZBTB17, ZBTB25, ZBTB38, ZBTB4, ZC3H12A, ZEB1, ZEB2, ZFHX3, ZFHX4, ZFP36L1, ZFP36L2, ZFPM1, ZFPM2, ZHX1, ZHX2, ZIC1, ZIC2, ZKSCAN4, ZKSCAN5, ZMYM2, ZMYND8, ZNF146, ZNF217, ZNF225, ZNF24, ZNF274, ZNF292, ZNF311, ZNF367, ZNF423, ZNF438, ZNF518B, ZNF623, ZNF639, ZNF665, ZNF668, ZNF696, ZNF789, ZNF836, ZSCAN20

Column: 12864_2016_3077_MOESM2_ESM.xlsx-Sheet_S5-Unnamed_50
Genes (508): ABRA, ABT1, ADAM8, ADNP, ADNP2, AEBP1, AFF1, AFF4, AHR, AKNA, ALX4, APBB2, APEX1, ARHGEF2, ARID3A, ARID5B, ASH1L, ATF4, ATF7IP, ATG7, BACH1, BATF3, BAZ1B, BAZ2A, BBS10, BCL3, BCL6, BCLAF1, BCOR, BEX1, BHLHE40, BHLHE41, BMAL1, BMPR1A, BNC2, BRD3, BTAF1, BTG2, CAMK1D, CARD8, CBX5, CCND1, CCND2, CCND3, CD19, CD36, CDCA7L, CDK5, CDK9, CDKN2A, CDX1, CDYL, CEBPB, CEBPD, CEBPE, CERS2, CFLAR, CHD4, CITED2, CITED4, CLU, CNOT7, CREB1, CREB3, CREB3L1, CREB3L2, CREB3L4, CREB5, CREBBP, CREM, CRY1, CSF3, CSRNP1, CTBP1, CTDP1, CTNNB1, CUX1, DAP, DBP, DBX1, DDR2, DDX3X, DHX9, DLX2, DMRTB1, DYRK2, E2F3, EBF1, EBF3, EDA2R, EDEM2, EEF1A1, EGLN1, EGR1, EGR3, ELF1, ELF2, ELK3, ELK4, EN1, ENO1, EP300, EPAS1, ERCC4, ESRRA, ETS1, ETS2, ETV1, ETV2, ETV3, ETV6, FHL2, FLNA, FOS, FOSB, FOSL2, FOXC1, FOXC2, FOXE1, FOXF1, FOXJ2, FOXK1, FOXK2, FOXN2, FOXO1, FOXO3, FOXO4, FOXP1, FOXS1, FZD2, GABPB1, GAS6, GAS7, GATA2, GATA4, GATA6, GATAD2A, GBX2, GLI1, GLI2, GLI3, GLI4, GLIS2, GLIS3, GPBP1, GPBP1L1, GPX3, GREM1, GRHL1, GSK3B, GTF2A1, GTF2B, GTF2H1, GTF2H5, GTF2IRD1, GTF3C1, HAND2, HCFC1, HDAC7, HES1, HES4, HEY1, HEYL, HIC1, HIF1A, HIF3A, HIPK1, HIPK2, HIVEP1, HIVEP2, HIVEP3, HLX, HMG20A, HMGA1, HMGA2, HMGB1, HMOX1, HNRNPD, HNRNPK, HOXB1, HOXB2, HTT, ID1, ID2, ID3, IFI16, IKBKB, IL1B, IL6, IRAG1, IRF1, IRF7, IRF9, JUN, JUNB, JUND, JUP, KAT2B, KAT5, KAT6B, KCTD1, KCTD15, KDM3A, KDM5B, KLF10, KLF11, KLF12, KLF13, KLF14, KLF15, KLF16, KLF2, KLF4, KLF6, KLF7, KLF9, KRAS, LBX2, LCOR, LDB1, LIF, LMO3, LMO4, LZTS1, MAFF, MAFK, MAMSTR, MAP3K13, MAPK10, MAPK11, MAPK3, MAPK7, MAX, MAZ, MDFI, MDFIC, MDM2, MECOM, MED13, MED14, MED24, MEF2D, MEIS1, MEIS2, MESP2, MET, MGA, MID1, MLX, MMP14, MNT, MRPL36, MRTFA, MSL3, MTDH, MXI1, MYBL2, MYC, MYNN, NAB1, NAB2, NCOA1, NCOA6, NCOR1, NFATC1, NFATC3, NFATC4, NFE2L1, NFIA, NFIB, NFIC, NFIL3, NFIX, NFKB1, NFKB2, NFKBIA, NFKBID, NFKBIE, NFKBIZ, NOCT, NOD1, NOTCH2, NPAS1, NPAS2, NR1D1, NR2C1, NR2F1, NR2F2, NR2F6, NR3C1, NR4A2, NR4A3, NR5A2, NR6A1, NTRK1, ORAI1, ORC6, OSR1, PATZ1, PAX6, PBX1, PBX3, PDLIM1, PEG3, PELI1, PER1, PER2, PFDN1, PHC2, PHF20, PIAS4, PIDD1, PIM1, PITX1, PKD1, PKNOX1, PKNOX2, POLR1G, PPARG, PPARGC1B, PPP1R13L, PRCC, PRDM14, PRKAA1, PRKCA, PRKCD, PRKCE, PRKCH, PRKCQ, PRKD2, PRMT2, PRRX1, PSMA7, PTCH1, PTEN, PTGIS, PTHLH, PTTG1, RARA, RARG, RASSF1, RBFOX2, RBPJ, RCOR1, REL, RELB, RERE, RFX8, RIPK1, RIPK2, RIPK4, RORA, RPS6KA1, RREB1, RXRA, RXRB, SALL1, SALL4, SCMH1, SDCBP, SF1, SGK1, SIAH1, SIK1, SIM1, SIX2, SIX5, SKOR1, SMAD2, SMAD3, SMAD5, SMAD6, SMAD7, SMAD9, SNAI1, SNAI2, SNAPC1, SNAPC2, SOX12, SOX17, SOX4, SOX9, SP1, SP3, SP4, SPEN, SRCAP, SREBF1, SRF, STAT3, STAT5B, STAT6, STK4, SUB1, SUPT3H, TAB2, TACC1, TACC3, TAF12, TAF4, TAF6L, TBK1, TBL1X, TBPL1, TBPL2, TBX18, TBX2, TBX20, TCEA1, TCEA2, TCF21, TCF25, TCF4, TCF7L2, TEAD1, TEAD2, TEAD3, TEAD4, TEF, TFAM, TFAP4, TFB1M, TFEB, TGFB1, TGFBR3, TGIF1, TGIF2, THBS1, THRB, TLR9, TNFAIP3, TNFSF18, TONSL, TRAF1, TRAF3, TRERF1, TRIB1, TRIB2, TRIM22, TRIM25, TRIM31, TRIM38, TRIM62, TRIM8, TRPS1, TSC22D2, TSC22D3, TSHZ3, TTC8, TULP4, TWIST1, TWIST2, UBC, UBE2I, UBE2V1, UBTF, USF2, VEGFA, VEZF1, WNT5A, WT1, XPC, YAP1, YBX1, YEATS4, YWHAZ, YY1, ZBED6, ZBTB1, ZBTB16, ZBTB17, ZBTB35, ZBTB38, ZC3H12A, ZEB1, ZEB2, ZFHX3, ZFP36L1, ZFP36L2, ZFPM1, ZFPM2, ZHX2, ZHX3, ZKSCAN5, ZMYND8, ZNF18, ZNF217, ZNF219, ZNF225, ZNF274, ZNF280D, ZNF292, ZNF302, ZNF311, ZNF345, ZNF367, ZNF384, ZNF423, ZNF436, ZNF438, ZNF449, ZNF496, ZNF518B, ZNF521, ZNF668, ZNF696, ZNF789, ZSCAN22

Column: 12864_2016_3077_MOESM2_ESM.xlsx-Sheet_S5-Unnamed_51
Genes (577): ABRA, ABT1, ADD1, ADNP, AEBP1, AFF1, AFF4, AHR, AIM2, AKNA, ALX1, ALX4, ANXA3, APBB2, AR, ARHGEF2, ARID3B, ARID5B, ARRB2, ATF1, ATF6, ATF7IP, ATG7, ATMIN, BACH1, BATF3, BAZ2A, BBS10, BCL10, BCL2L1, BCL3, BCL6, BCLAF1, BEX1, BHLHE40, BHLHE41, BMAL1, BMPR1A, BNC2, BTAF1, BTF3L4, BTG2, CBL, CBX5, CCNA1, CCND1, CCND2, CCND3, CD36, CDCA4, CDK5, CDK7, CDKN2A, CDYL, CEBPB, CEBPD, CENPF, CERS5, CERS6, CFLAR, CHD4, CITED2, CITED4, CLU, CMIP, CNOT7, COMMD6, CREB1, CREB3L1, CREB3L2, CREB3L4, CREB5, CREBBP, CREBL2, CREBRF, CREM, CRTC3, CRY1, CSF3, CSRNP1, CSRNP3, CTCF, CTNND1, CUX1, CYLD, DAP, DBP, DBX1, DDR2, DDX3X, DLX2, DMRT1, DMRT2, DMTF1, DOT1L, DPF2, DR1, DVL2, DYRK2, E2F3, E2F7, EBF2, EBF3, EDA2R, EEF1A1, EGLN1, EGR1, EGR2, EGR3, EHF, ELF2, ELF3, ELF4, ELK3, ELK4, ENO1, ENPP2, ENY2, EPAS1, EPHA5, ERCC2, ERCC4, ESR1, ESRRA, ETHE1, ETS1, ETS2, ETV1, ETV3, ETV4, ETV5, ETV6, EYA3, FBXW7, FER, FHL2, FOS, FOSB, FOSL2, FOXF1, FOXJ2, FOXK1, FOXK2, FOXL1, FOXN2, FOXO3, FOXP1, FOXS1, FZD4, GABPB1, GATA4, GATA6, GATAD2A, GATAD2B, GLI1, GLI2, GLI3, GLIS3, GPBP1, GPX3, GREM1, GRHL3, GSC, GSK3B, GTF2A1, GTF2B, GTF2E2, GTF2H1, GTF2IRD1, GTF3A, GTF3C1, HAND2, HCLS1, HDAC2, HDAC4, HDAC7, HDAC9, HES4, HEY1, HEYL, HIC1, HIF1A, HIF3A, HIVEP1, HIVEP2, HIVEP3, HLX, HMBOX1, HMG20A, HMGA2, HMGB1, HMGB2, HMGN3, HMOX1, HNF1B, HNRNPD, HNRNPK, HOXB1, HOXB2, HOXB4, ICAM1, ID1, ID2, ID3, IL1B, IL33, IL6, IRAK3, IRF1, IRX2, IRX5, IVNS1ABP, IWS1, JUN, JUNB, JUND, JUP, KAT5, KAT6A, KAT6B, KCTD15, KDM5B, KIRREL1, KLF10, KLF11, KLF12, KLF13, KLF14, KLF16, KLF2, KLF3, KLF4, KLF6, KLF7, KLF9, KRAS, LBX2, LDB1, LHX1, LIF, LMO2, LMO3, LMO4, LMX1B, LTF, LZTFL1, LZTR1, LZTS1, MAF, MAFB, MAFF, MAFG, MAFK, MALT1, MAP3K13, MAPK10, MAPK14, MAX, MAZ, MDFIC, MDM2, MECOM, MED24, MED30, MEF2C, MEF2D, MEIS1, MEIS2, MEOX2, MESP2, MET, METTL21A, MID1, MIS18BP1, MLX, MMP14, MNT, MRTFA, MRTFB, MSRB2, MSX2, MTF2, MTPN, MXI1, MYC, MYNN, MYOCD, NAA15, NAB1, NAB2, NCOA6, NCOR1, NFAT5, NFATC1, NFATC2, NFE2L1, NFE2L3, NFIA, NFIB, NFIC, NFIL3, NFKB1, NFKB2, NFKBIA, NFKBIZ, NFX1, NFYA, NFYC, NGF, NKX2-6, NLK, NLRC5, NLRP12, NOCT, NOD1, NOD2, NOTCH2, NPAS1, NPAS2, NPAT, NR1D1, NR1H2, NR2C1, NR2F1, NR2F2, NR3C1, NR3C2, NR4A2, NR4A3, NR6A1, NRF1, OPTN, ORAI1, ORC6, OSR1, PARP1, PAX6, PBX1, PBX3, PCGF2, PDGFC, PDLIM1, PELI1, PER1, PER2, PFDN1, PHC2, PHF1, PHF20, PIAS1, PIM1, PITX3, PKD2, PKNOX1, PLPP3, PLSCR1, POU5F1B, PPARA, PPARD, PPARGC1A, PPP1R13L, PRCC, PRDM1, PRDM14, PRDM2, PRDM5, PRKAA1, PRKCA, PRKCH, PRKD1, PRKD2, PRMT2, PRNP, PRRX1, PSMA6, PTCH1, PTHLH, PTTG1, PTTG1IP, RAB23, RAF1, RARA, RASSF1, RB1, RB1CC1, RBFOX2, RBL2, RBPJ, REL, RELB, RERE, RFX8, RGCC, RIPK2, RNF31, RORA, RPS27A, RPS3A, RREB1, RUNX1T1, RUNX2, SATB2, SCAND1, SF1, SFRP4, SGK1, SIAH1, SIK1, SIM1, SIRT1, SIRT2, SIX1, SIX2, SIX5, SKI, SKOR1, SMAD2, SMAD3, SMAD6, SMAD7, SNAI1, SNAI2, SNAPC2, SND1, SORT1, SOST, SOX12, SOX17, SOX2, SOX4, SOX5, SOX9, SP1, SP100, SP3, SP4, SPOP, SRCAP, SREBF1, SREBF2, SRF, STAT1, STAT4, STAT5A, STAT6, STK4, STON1, SUB1, SUPT3H, SUPT4H1, TAB1, TAB2, TACC1, TAF1C, TAF6L, TBK1, TBL1X, TBPL2, TBX18, TBX2, TBX20, TBX3, TBX6, TCEA2, TCF21, TCF25, TCF4, TCF7L2, TCFL5, TEAD1, TEAD2, TEAD3, TEF, TFAM, TFAP4, TFB1M, TFCP2, TFCP2L1, TFE3, TGFBR3, TGIF1, THBS1, THRB, TICAM1, TLE1, TLE4, TLR4, TLR9, TNFAIP3, TNFSF11, TNFSF18, TNFSF4, TNIP2, TP63, TRAF2, TRAF3, TRAF6, TRIB1, TRIB2, TRIM14, TRIM22, TRIM27, TRIM32, TRIM37, TRIM8, TRPS1, TSC22D2, TSC22D3, TTC8, TULP4, TWIST1, TWIST2, UBB, UBC, UBE2V1, UBP1, UBR5, UFL1, VEGFA, VEZF1, WNT5A, WWTR1, XBP1, XPO1, YAF2, YAP1, YBX1, YEATS4, YWHAZ, ZBED6, ZBTB1, ZBTB17, ZBTB20, ZBTB35, ZBTB38, ZC3H12A, ZC3H8, ZEB1, ZEB2, ZFHX3, ZFHX4, ZFP36L1, ZFP36L2, ZFPM2, ZHX2, ZHX3, ZKSCAN5, ZMYND8, ZNF146, ZNF18, ZNF205, ZNF217, ZNF219, ZNF225, ZNF229, ZNF24, ZNF267, ZNF274, ZNF280D, ZNF281, ZNF292, ZNF302, ZNF384, ZNF423, ZNF436, ZNF438, ZNF461, ZNF622, ZNF668, ZNF699, ZNF717, ZNF75D, ZNF782, ZNF789, ZNF83, ZRANB2, ZSCAN22
